Source: Rummagene, which extracts columns of genes from supplementary tables. Genes are given as human symbols even where the study used another organism, and not in the table's order.

Genes (17): FXYD7, ABCD4, ATP1A2, ATP1B2, ABCB6, ATP1B1, UBC, FXYD6, ATP1B4, FXYD3, ATP1A1, FXYD1, FXYD2, ATP1A4, FXYD4, ATP1B3, ABCA2
Column: NIHMS967908-supplement-1.docx-0-STRING_interaction_database
Caption: on GTEx database (https://gtexportal.org/home/)20. The final list of candidate interactors is given in the **Supplementary Table**

Genes (5): ATP1A3, FXYD1, ABCA2, FXYD6, FXYD6-FXYD2
Column: nihms967908.nxml--Gene
Caption: very conserved across species and all the tested algorithms suggest it was possibly damaging (**Table 2**)  list of mutations in ATP1A3 and its interactors in the American cohort annotated with their predicted pathogenicity and their conservative score. Scores in bold are considered as pathogenicATP1A3ABCA2FXYD1FXYD6-FXYD2FXYD6

Paper: PMC6291354
